Paper: PMC8573159
Gene lists read by software from the paper's tables and supplementary files (Rummagene). Names were converted to human gene symbols, whatever the organism studied; row order is not kept.

Column: mmc2.xlsx-CRAP-Gene
Caption: Supplemental Table S3
Genes (1288): EXOSC9 ACTR1A ETF1 GLUD1 HSP90AB1 GNL2 RPL9 RPL17 PSMC2 UBE2M H3C2 CCT3 NUDC MATR3 CLTA EBNA1BP2 GMPS H2AX PSMB2 RPL34 RPL36AL PARP1 CSTF2T RCN2 TBC1D4 PFDN2 HNRNPA0 PPM1G EEF1D PRPF3 PPAN BMS1 COIL RPS16 FRG1 UCHL1 MIF HAGH PSMB5 PABPC1L DLD KRT25 RPS2 RPS12 CSTA CTPS1 RPL39 RPS14 PHB1 RPS11 CPSF7 CPSF3 H2BC5 MYL12A CUL4A EIF4G1 YWHAB ARCN1 HACD3 H2AC17 MYL6B CAPRIN1 ETFA ALDH18A1 CRMP1 KRT24 EEF1E1 KRT16 RBBP7 KRT27 UNC45A NME2 MYCBP TPI1 H2AC20 SRSF2 DNAJA1 POLR2A YBX3 RFC2 CCT2 SSB KRT28 ACTR2 SREK1 TUBB CDC42 COPB1 IMPDH2 AP1B1 ACTC1 DKC1 MTA3 EIF3L HNRNPA1 YWHAE MCM2 TXNDC12 TOP1 MYO1C H3C7 PCCA LDHC PSMA2 G3BP2 HSPA6 SF3B2 RPL28 MSN RGPD1 ARL6IP4 SNRPC MACROH2A1 VBP1 STAU1 RBM3 CANX COPA SNRPE KRT79 PGAM1 PSMD11 STUB1 SERPINH1 USP9X SF3B1 TBL3 PARK7 SF3A3 EIF5A CYFIP1 HSPA4 NUCLEOLIN GPATCH1 EIF3D HBD PCCB TOP2A GTF2I SFN HNRNPD RTRAF H4C9 VARS1 RIF1 NUP153 HNRNPM ATP5F1C H2AC16 CEP170 DDX3X PC LMNA ENO2 H4C5 TSLIG3B H2BC9 SNU13 ACTR1B STMN2 DDX18 LYAR PDCD5 RTN4 ENO3 HDGF TUFM PCBP2 KRT80 MCM3 SLC3A2 CHD5 API5 SLC25A13 BOLA2 RRP12 TKT KRT6B KRT33B IGF2BP3 CBX3 SMARCE1 POLDIP3 KRT20 CCT8 EIF4A2 PPIA RPL19 H4C1 PKM PSMB3 RDX RPS20 CCT7 EIF3C EEF1A1 CMBL AP2B1 FBXO31 RPS15A NPM1 CAPZB SNRPD3 YARS1 KLC1 SART3 GEMIN5 H2BC17 RAB1B SRP14 ZRANB2 ATP1A3 RPL36 ZC3H4 VCL CPSF2 PRPS2 FXR2 RPS4X SRSF9 CDK9 UBB SUMO3 TAB1 S100A9 KPNB1 NUP93 ATP2A1 GNB2 CLASP2 PSMB6 SMC2 ATP5PO DNMT1 PDAP1 FIP1L1 DHX30 ELAVL1 H2AC15 ACTN3 EIF3M KRT26 RPS24 FAM133B TUBB4A KPNA6 SYMPK PSMD14 DDX50 PKLR H2AC18 ZC3H18 KIF5C XPO1 MCCC1 YWHAZ CDK2 ZCCHC17 PTMA PGAM5 FMC1-LUC7L2 TAF15 MRPL12 EIF4A1 RBMXL3 AZGP1 TUBA1C SPTBN2 DCTN2 KRT18 MAP1B EIF3A H3C3 RPL13 RACK1 SMARCA1 MCM7 RBM27 CALM2 ARF5 HNRNPAB TXN CSRP2 SPTAN1 CLIC1 PCNP SLC25A11 HSPA1B MCM4 RPL35 PSMC3 NEFH THOC3 RAB15 SRSF5 TPX2 CDC73 ARF4 PPP2R1A RGPD3 RAB8B NOP58 HNRNPU DSC1 H2BC11 PRDX2 MYBBP1A ADAR CNOT1 C4A YTHDC2 RAD50 CCT6A PSMC4 TRIR KRT6C HMGB2 TCOF1 FLNA LMNB2 PSMD1 GNL3 FUS GPI DEK FMR1 HSP90B1 PHF3 ERH HUWE1 XRCC6 NEFM HNRNPCL1 SSRP1 RPL10 COPS4 FKBP3 KIF5B ADRM1 PGK2 PSMD12 RPS26 GSTP1 EIF2S3 RPL18A TUBA1B LONP1 JPT1 HNRNPH2 PSMD4 EIF4G3 GTF3C4 RPS28 GNB1 RPN2 ESYT1 SF1 FASN H3C11 GDI1 H3C14 RAN LMNB1 KPNA5 TSLIG3A HRNR PPP4R3A RPL10L RSL1D1 H2AZ2 H3-3A GTPBP4 RPL21 OAT RBMX DDX39B TAGLN3 CAMSAP3 CSTB VDAC1 RPS4Y1 EIF5A2 MYH9 KIF11 PSMD3 LTV1 PPP2R2D ACACA WDR77 SF3A1 NCAPG KRT12 SPIN1 SUPT5H BYSL PHGDH STRBP MTA2 FLG PNN P4HB EIF3K EPPK1 ALB TUBA8 SNRPA KRT10 PPP2R2B EIF4A3 H4C2 NUDT21 RAVER1 SMCHD1 DDX1 RPL36A RPS9 IGF2BP2 DAZAP1 EIF2S2 RARS1 PDCD6IP DDX21 RP9 PRSS3 SMARCC2 CWC15 NUP107 HMGN2 CLTCL1 PPIB H4C16 TFIP11 RPL8 NELFE U2AF1L4 MCCC2 RAB10 RSRC2 DDX47 TUBB4B CPSF1 CSTF2 CKAP4 EEF2 BCL2L2-PABPN1 RPS8 TLN1 H2AC11 FARSA WDR82 SF3B4 COPG2 EEF1B2 DNAJA2 SLC25A31 SNRPD2 CALM3 TUBB6 ATXN2L KRT19 HPRT1 WARS1 TP53 PHF5A GNAS TUBG2 YBX2 DSP LDHA KIF5A CBX1 H2AC19 TRA2A GSPT1 RNPS1 H2BC12 DDB1 H1-5 TARS1 H2AZ1 POLR2E HNRNPA3 DDX39A RAB8A SF3B5 SMN2 GLYR1 DDOST SNW1 RPS4Y2 RFC4 YBX1 UBA52 GIGYF2 C1QBP PSMA5 EIF6 RBM28 GEMIN4 EWSR1 PSME3 HBB LSM12 MYL9 HSPA2 RPS13 SLTM H2BC18 PRPSAP1 ENO1 YWHAH CAP1 NAT10 TMPO PSMA1 CALR SLC25A4 H2AC4 NUP133 PSMD7 PPP2CB DDX41 RPL24 UBC EIF4B H1-4 CAD USP14 NOC3L MFAP1 HSPA4L PUF60 SET PPP1CA ARF1 PSMA4 ANP32A MAP4 ASNS FTSJ3 DDX4 PRPF31 S100A8 PRDX6 TRMT1L NOP53 GATAD2A FEN1 SPIN3 TRA2B YLPM1 PSMD8 H3C4 ACACB ALDOA PIN4 DIDO1 KRT15 RPL29 LUC7L GNAI2 SDHA HP1BP3 MCM6 RUVBL1 SF3B3 GNB4 TPM2 ATP4A PPIAL4A HTATSF1 TRAP1 PSPC1 HADHB ACTL6A PFN1 CDC37 PSIP1 BCLAF1 RALY GAPDH PSMD13 TARDBP LAS1L HNRNPF KPNA4 PGD RAP1B H2AC8 ATAD3A IARS1 PRDX4 CUL4B KARS1 TUBB1 ATP5F1B KRT78 CHD4 HSPA1A PFKP EEF1G FAU H3C13 RPL5 MYO1B SQSTM1 SNRPN ARG1 CFL1 IMMT PRPS1L1 H4C13 ATAD3C CALD1 MOV10 TPM1 NSRP1 DES PPP1CC PDIA6 ERLIN2 NUP155 RPA3 PSMC5 LTBP1 KRT84 KRT74 RPL26L1 RPL31 ACTN4 HSPB1 PABPC3 SRSF6 H1-3 U2SURP SNRNP27 UBAP2L SRSF11 SMC4 CLTC FUBP3 ATP5F1A PSMB7 RANBP1 BUB3 SPINDOC MDC1 FLNB DDX23 RCN1 SLC16A1 LSM4 TMOD3 RPL18 KRT37 CSDE1 H1-10 RBM25 HNRNPL KHDRBS1 BRIX1 NUP214 PRPSAP2 CKB CALML5 SMN1 PA2G4 GDI2 ZC3H14 PSMA8 QPCT KRT2 NACA KRT23 KRT36 UBA1 BAG6 AP3D1 LYZ EXOSC8 ACIN1 CORO1C CALM1 RPS23 SLIRP HNRNPUL2 RBM14-RBM4 KPRP SNRPF PTBP1 RBM5 RPS6 SRSF3 TECR SCAF11 LDHB MTREX DDX42 TUBG1 U2AF1 NASP ILF3 KRT1 GAR1 RAB7A PGAM2 MYO6 KRT14 SMARCA5 RGPD6 NSUN2 PSMB4 RBM10 DSG1 DIAPH1 PCBP3 EIF3E G3BP1 AHSA1 ACTA2 PPAN-P2RY11 FAM32A ATAD3B RGPD5 POLR2H RPS10-NUDT3 HMGA1 ZFR ARHGDIA POTEF FKBP4 SEC13 SNRNP70 SRP68 RFC1 EXOSC6 DDX3Y SNRNP200 ACTA1 PPIAL4C H2AC25 FBL EPRS1 AKAP12 CHTOP VIM KRT72 DDX54 TFG RAB11B PRMT1 SNRPG H2BC3 MAT2A HSPA8 TPM4 EXOSC2 INF2 CACYBP GNAI1 SRSF7 RPL35A RPL26 PSMC1 H2AC14 LARP1 PPP1CB EMD RPL7A SMARCC1 HBA2 LARS1 WDR18 H2AC12 TAGLN2 SLC25A6 DCD RPS27 PSMA7 SRSF10 NUCKS1 PABPN1 PABPC1L2B HSD17B4 PPP1R12A ATP1A4 MTA1 RRBP1 KRT38 EIF5B GLO1 RPL3L CKAP5 RPL38 AIMP1 RAB35 RPSA FLNC XRCC5 RPS27L RPL22 MTHFD1L KRT75 HSP90AA1 LSM14A ZC3HAV1 SRSF1 TUBB2B SARNP ZC3H11A CALU RPS10 SLC25A5 SRP72 MYH10 LBR DRG1 MARCKS PRRC2C H4C3 SART1 SLC1A5 KRT5 PDS5A EDF1 H1-6 FSCN1 CS EIF1AX DCTN1 TAF4 CIRBP KRT77 RPL6 PFN2 PCMT1 RAB11A H2AC1 IPO8 NUMA1 HDLBP HYOU1 USP39 H2BC15 RPL23 DBT ZYX ACTBL2 GCN1 PIP OGT SUB1 HMGB1 H3-3B BANF1 SAFB2 SMC3 RBBP4 PPA1 YTHDF2 H3C10 MYL12B FUBP1 H4C6 H3C8 RPL30 RPS15 BAZ1B PSMD6 KRT35 RPLP0 PFKL LRPPRC PGK1 RBMXL1 BAG2 CHD3 BASP1 RGPD8 KPNA1 CCT5 USO1 DIABLO TSR1 ACTN1 UBE2NL TUBB2A DYNLL1 ALYREF GATAD2B BOP1 LUC7L3 U2AF2 PPM1A SLC25A1 CYFIP2 H2AC7 NME1-NME2 SLU7 MARCKSL1 IGF2BP1 PTGES3 FAM133A PABPC1L2A RANGAP1 VDAC2 PRPF40A CSE1L H4C14 NAP1L1 SNCA ENAH PRPF38A SAP18 CPSF6 AHCTF1 MGA PPP2CA DARS1 RPL17-C18orf32 DHX15 MYH11 HBA1 H3C1 EPB41L2 KRT13 IVNS1ABP PSMA6 STK38 KLC2 DNAJC7 SNRPD1 INA ACTG1 MCM5 RIOK1 PRPF8 CLNS1A ATP2A2 DDX5 MSH6 STMN1 MRTO4 NKRF PPIL4 H3C12 RPL32 MDH2 TUBA1A ILF2 EIF1AY HSPD1 EXOC4 H4C8 HNRNPK DNAJC8 HSD17B10 AARS1 KRT31 FXR1 RPL15 PLEC CCDC124 RPLP2 RPS29 TUBAL3 RPL11 SSBP1 TMA7 AIFM1 SNRNP40 H3-4 CAND1 POLR2B EEF1A2 RAB1A ANXA2 ACTG2 HNRNPH1 GRPEL1 LRRC59 H3C6 RPL37A PPP2R1B KRT4 KRT73 PRSS1 RPS3 SKP1 CASP14 SUMO2 TUBB8 SNRPB2 TIMM13 SMARCA4 TRIM28 RBM8A DPY30 CHERP TNPO1 RPL27A RGPD4 POTEE MSH2 NPM3 H3C15 KHSRP SUPT16H SLC25A3 YWHAQ KRT76 PAICS ACSL3 SFPQ PRDX3 FLG2 DSTN SRRT NME1 PRMT5 LRRFIP1 PHF6 NOP2 ARF3 KPNA3 RBMXL2 EIF3CL RPL23A HSPA9 EIF3I AGL SMC1A MAGED2 ATP6V1A PTS EIF3H DHX9 H2AC6 MKI67 EIF3F EIF3G KIF23 GART SPAG9 PRKCSH TCP1 JUP DNAJB11 ZNF326 H2AJ TCERG1 RAB5C SERBP1 PCNA RPN1 RANBP2 RGPD2 LDHAL6A CDSN HDAC2 CAPZA1 PSMD2 TUBA4A PABPC4 SYNCRIP ATP1A1 GTF2F1 SAE1 NONO CSNK2A1 ADD1 H2BC21 ACTB KRT222 APEX1 HNRNPA1L2 MAP7 RPA2 RPL10A PCBP1 RAB5A RPS27A H2BC26 XRN2 LIMA1 IRS4 HDAC1 H1-1 DDX46 PABPC1 DDX6 DLST C1orf35 EZR H2BC1 SND1 SAFB PDIA3 PPP2R2A DBN1 SRSF4 DDX17 ERC1 TRIM21 CDK3 PTBP3 GNAO1 MCRIP1 NAP1L4 RRP1B COPG1 RCC1 RPA1 RCC2 KRT32 RPL13A ACAT1 THRAP3 PRPF4 RPL4 BCKDHA SSR4 KRT8 SON PRPH SUMO4 IPO5 HMGN1 H4C12 HSPE1 NOLC1 ABCF1 CAPZA2 GNAI3 H2AC13 TOP2B TACC3 EDC4 GANAB TPR PRDX1 WDR33 RTCB PAF1 DPYSL2 PRRC2A GRWD1 RPLP1 RBM14 SRPK1 ATP1A2 TNRC6B RPS18 IK PSMB1 SKIC8 RPS17 THOC2 RPL14 NKAP PPM1B DYNC1I2 H4C11 VCP ELOC RPS7 GLUD2 NCAPH KRT17 PGAM4 VDAC3 SRRM2 H3-5 IPO7 PRPS1 TXNL1 SPTBN1 HNRNPUL1 ZNF638 PRPF6 TFRC TUBA3E CTTN DPYSL3 UBE2N ST13 HCFC1 HNRNPC TPM3 KRT71 RPL27 EXOSC10 AHNAK ECH1 MRE11 USP15 COPRS KRT6A MYL6 GFAP CDC5L PHB2 STIP1 KPNA2 AHCY SNRPB MOB4 PDIA4 H2BC14 H2BC13 MYH14 HSPA1L ACTN2 COPB2 EIF4H RHOA H2AC21 HNRNPR IQGAP1 AK2 H1-2 PES1 EPB41L3 PRPF19 ANKFY1 TUBA3C E2F7 TIMM50 EIF3B KRT9 DUT HNRNPH3 HSPA5 CDK1 USP7 CFL2 CCT4 HNRNPDL RAP1A PRKDC ACLY RPL12 XPO5 HNRNPA2B1 SF3A2 EIF2S1 RPS3A H4C4 RPS25 TUBA3D RPS21 RBM39 RBM17 PSMC6 STK38L CNN3 ARGLU1 RPS19 EIF5AL1 PDHB SRRM1 RPL7 SNRPA1 CBR1 EFTUD2 YWHAG HADHA NUFIP2 KRT7 CCT6B STRAP MTHFD1 PDHA1 CCAR2 SHMT2 DYNC1H1 HSPH1 MTDH RPS5 NOP56 BOLA2B RUVBL2 RPL3 KRT3 AIMP2 PSMA3 PRPF38B NCAPD2
